Paper: PMC7748131
Gene lists read by software from the paper's tables and supplementary files (Rummagene). Names were converted to human gene symbols, whatever the organism studied; row order is not kept.

Column: ppat.1009107.s005.xlsx-Multiplex_assay-Unnamed_1; ppat.1009107.s008.xlsx-Figure_1-Figure_1_Pro-inflammatory_soluble_factors_are_locally_overproduced_during_the_ulcerative_stage_in_a_mouse_model_of_M_ulcerans_infection
Caption: quantified selected soluble factors in mouse tissues infected with M. ulcerans (Fig 1 and **S1 Table**)  Soluble factors quantified by multiplex ELISA in crushed skin tissues from mice before and after M. ulcerans subcutaneous inoculation.(XLSX)  Click here for additional data file
Genes (10): CCL3 IL10 CXCL2 CCL2 OSM CXCL1 IGF1 IL6 VEGFA EGF

Column: ppat.1009107.s006.xlsx-Sheet1-Supplemental_Table_S2_Genes_differentially_expressed_between_the_start_and_end_of_treatment
Caption: genes had a log2(FC) > 0.3 and an FDR q-value < 0.05 (Fig 3A, **S2 Table**)  Genes upregulated at diagnosis compared to treatment completion.(XLSX)  Click here for additional data file
Genes (324): FLOT1 TCN1 GNLY LITAF RETN MTARC1 CYP1B1 BIN1 HLA-DPA1 AIM2 LYN CR1 TNFRSF1A H2BC12 CD2 ALPL FCER1A RBMS1 F5 IGSF6 ADGRG3 DDX24 LILRA5 ABCA1 CIRBP HLA-DOA MSRB2 IFITM1 VSIR ZNF467 KLRB1 PRPF8 MARCKS OPLAH NFE2 ACSL1 LRP10 EIF3H IL1RN TSPO NUP214 BASP1 ELANE VPS9D1 HLA-DMB C12orf57 MMP9 NAMPT FGR FPR1 STX3 LMNB1 CD74 RGS2 DEFA4 LILRA2 TLR4 JUNB GNG10 SPOCK2 MLKL STMN3 EIF4B H2AC20 CD247 DEFA1 PFKFB4 TNFRSF1B MSRB1 CKLF SIGLEC14 TSPAN5 XPO6 B4GALT5 MCEMP1 RPL4 CEACAM8 RAB24 CDC25B NFKBIA CREB5 PGLYRP1 PILRA LILRA3 TLE5 PIK3IP1 FFAR2 FGFBP2 PCED1B HSPA6 CD14 CDK5RAP2 ALOX5AP SOD2 NRBF2 PVRIG ADM ITGB7 CEBPD ABTB1 LEF1 IRAK3 S1PR5 KCNJ15 IL18RAP CLEC4D LRG1 LILRB3 NOP53 ABHD5 CCR3 KLHL2 CD3D NELL2 STXBP2 PFKFB3 GIMAP5 RPSA H2BC5 BCL6 ZNF91 RPIA CD6 NLRC4 IER3 H2AC19 AQP9 SKAP1 LPAR2 PLBD1 CFLAR GYG1 VNN2 CA4 CD177 SLC22A4 NIBAN1 AGTRAP NQO2 TNFAIP6 NECAP2 CSF3R SLC25A44 MBD6 CD96 STX11 IFNGR2 FCMR MME SH3GLB1 PI3 APMAP VNN1 ETS1 ESYT2 HP CXCR1 PHF21A KCNJ2 SLC11A1 S100A12 SEMA3E TRIM25 NFIL3 PYGL S100A11 CXCR2 PADI4 RALB RNF24 MAP3K7CL PEBP1 FCGR2A FLT3LG RAB32 NPL PGD CKAP4 BCL11B NKG7 MANSC1 OLFM4 CD52 FLOT2 CRISPLD2 C1QB RGL4 TLR5 ARG1 LDHB PROK2 KLRG1 FCER1G RNF149 LY96 STAT4 HK3 SIPA1L2 ITK IL7R MGAM IL18R1 EOMES TNFSF10 CASP5 RRAGD H2AJ TYROBP FAM53C ITGAM LCN2 IL32 SERPINA1 C5AR1 RPL23 SDCBP CST7 GPAT3 CYSTM1 TGFBR3 CD3E CMTM2 TNFSF13B H2BC21 NCF1 FOLR3 FCGR1A MXD1 CAMP RAB5IF PLIN3 RUNX3 ANXA3 MNDA ORM1 RPL15 SLC16A3 CD160 ITPRIP ESYT1 BST1 MMP25 CCR7 CHST15 MAL ADGRG1 SPI1 S100A6 GCA HSPA1B IGF2R SRGN SBK1 RBM47 UBXN6 IL10RB LIME1 BCL3 HCK ZDHHC18 GZMH GZMA HSPA1A H2AC18 PRKCH CEACAM3 LTF NOP10 DYSF ZDHHC19 GPR84 PRKCD FOS TIMP2 PRSS33 SAMD3 CEACAM1 SLC2A3 CDA ADCY3 SEMA4A ANPEP SIRPA ALPK1 ETS2 USB1 CCBE1 SLPI DENND11 USP10 RPL22 RAB31 DEFA3 TMEM140 DEFA1B CLC ZYX FRAT2 PSG3 CD27 DUSP1 CEBPB CD8A FPR2 LILRA6 ACOX1 ATP6V0E2 NCF4 PGS1 FCGR3B MBOAT7 BRI3 CCR1 SERPINB1 UCP2 S100P GZMK RPL13A IFITM2 NCF2 IL1B IFITM3 QPCT SBNO2
